Paper: PMC6924515
Gene lists read by software from the paper's tables and supplementary files (Rummagene). Names were converted to human gene symbols, whatever the organism studied; row order is not kept.

Column: NIHMS1532031-supplement-Supplemental_Data_8.xlsx-string_interactions-Supplementary_Dataset_8_String_Network_Modulates_in_Phosphoproteomic_Array_Analyses_of_M14KO_Islets_Compared_to_Control
Caption: Finally, we used STRING26 to construct a functional protein-protein interaction network (Figure 4g and **Supplementary Dataset 8**)
Genes (35): ABL2, CCNB2, CDK9, MTOR, PTEN, EIF2S1, RPS6KA1, PRKCD, AKT1, RPS6KA3, RB1, PBK, PRKCA, PTPRC, RPTOR, STAT1, SRPK2, KDR, TPX2, LCK, IKBKG, PPP1R12A, PTK2, PRKDC, ERBB3, GSK3B, ABL1, CCNB1, FOS, CBL, CHEK2, IGF1R, IKBKB, TNK2, CDK1

Column: NIHMS1532031-supplement-Supplemental_Data_8.xlsx-string_interactions-Unnamed_1
Caption: Finally, we used STRING26 to construct a functional protein-protein interaction network (Figure 4g and **Supplementary Dataset 8**)
Genes (38): PRKDC, FOS, PRKCD, IKBKB, CHEK2, RB1, PRKCQ, RPS6KB1, STAT1, KDR, AKT1, CCNB1, PRKCA, EFNB2, CBL, SRPK2, EIF2S1, LCK, ERBB3, TPX2, PTPRC, EIF2AK2, RPS6KA1, PTK2, PTEN, RPS6KA3, CCNB2, TNK2, ABL1, CDK9, AURKA, GSK3B, MTOR, PPP1R12A, RPTOR, GRK2, CDK1, IGF1R
